Paper: PMC13547848
Gene lists read by software from the paper's tables and supplementary files (Rummagene). Names were converted to human gene symbols, whatever the organism studied; row order is not kept.

Column: CAM4-15-e72228-s002.xlsx-Supp_table1_Cancer_genes-Table_S1_Frequency_of_cancer_gene_variants_in_AD_and_SCC
Genes (24): AKT1, B2M, BRCA1, BRCA2, CASP8, ERBB3, FAT1, FBXW7, HLA-A, HLA-B, HLA-C, KRAS, LATS1, MAP3K1, MAPK1, PIK3CA, POLRMT, PTEN, RB1, RUNX1, SMAD4, STK11, TGFBR2, TP53
